Paper: PMC3607566
Gene lists read by software from the paper's tables and supplementary files (Rummagene). Names were converted to human gene symbols, whatever the organism studied; row order is not kept.

Column: pone.0059685.s001.doc-0-Gene
Caption: Figure S1 in **File S1**  Figure S1. Quantitative real-time PCR (a) and Western blot (b) show that HEK-293T cells have native NRXN1 expression including α-NRXN1 and two short β-NRXN1 isoforms. S1, S2, S3, S4: Four HEK-293T cells from 4 different frozen stocks. Figure S2. Evaluation of the knockdown efficiency of shRNAmir clones against NRXN1 using HEK-293T cells. All three shRNAmir clones have significant knockdown of α-NRXN1 shown by quantitative real-time PCR (A) and Western blot (B). sh1: shRNAmir clone V2THS_246980; sh2: shRNAmir clone V2THS_68983; sh3: shRNAmir clone V2THS_246996. Each shRNAmir clone has 4 biological replicates for knockdown experiments in the HEK-293T cells, labeled as 1,2,3,4. w, abbr. of week. Figure S3. Quantitative real-time PCR (a) and Western blot (b) show that 5 days after Doxycycline induction in H9-derived NSCs, three shRNAmir have different but significant knockdown efficiency. sh1: shRNAmir clone V2THS_246980; sh2: shRNAmir clone V2THS_68983; sh3: shRNAmir clone V2THS_246996. Figure S4. Doxycycline induced highly expressed RFP reporter gene inside neurons (A) and astrocytes-like cells (B) in NSCs derived from H9 or iPS at week 2, week 3 and week 4 post differentiation. Figure S5. RNA-Seq data indicated that the shRNAmir (V2THS_68983) also has significant knockdown efficiency to two major β-NRXN1 isoforms on RefSeq ID NM_004801.4 (A) and NM_138735.2 (B) on week 4 of hiPSCs. w, abbr. of week. Figure S6. Dynamic gene expression along entire development and adulthood in the cerebellar cortex (CBC), mediodorsal nucleus of the thalamus (MD), striatum (STR), amygdala (AMY), hippocampus (HIP) and 11 areas of neocortex (NCX), in the developing human brains. Week 4 in our study appears to correspond to period 4 (13–16 post-conceptional weeks) in the Human Brain Transcriptome data generated by Kang et al (2011). Table S1. A list of genes with significantly altered gene expression levels at week 4 as a result of NRXN1 knockdown by shRNAmir (FDR<0.01), compared to the cells with non-targeting shRNAmir. Table S2. Known functions for the list of genes in cell adhesion, neuron differentiation and transcription factor activity pathways shown in Table 1, based on the UniProt Knowledge Base.(DOC)  Click here for additional data file
Genes (130): FAM111B, CLDN6, LUM, RELL1, DDB2, GPBAR1, MBNL1, BST2, TRIP10, ATXN3, INPP5D, EGR1, KCNIP1, BAMBI, TMOD2, ISLR2, KRT18, XRCC4, SUPT3H, TMEM151B, CADPS, NKX6-1, FBLN5, ACTG2, PPL, PHOX2B, CXCL12, SFRP1, WRAP53, NCAN, TRIL, LRRC8B, WASF2, TNFSF9, DSP, LHX1, REEP1, KLHDC9, NRXN1, ITGA7, HEATR1, F11R, TSHZ3, LHX5, GPX8, CRYAB, SPARCL1, VAT1L, NPTN, FUS, SEMA3C, ARL5A, CPA4, ZFHX3, LMX1B, CTNNA3, TRIM22, MMRN1, HCN4, LRRC17, MASP1, AXL, SEL1L3, ADGRA2, SLC1A3, ONECUT2, TNC, DLX5, MTMR11, GRIA4, PLEKHA4, MGP, P4HA1, NUMB, PRRX1, TP53RK, SHOX2, THBS1, EPHA7, EML2, KRT8, NEBL, CD47, HLA-E, HSPA2, NFAT5, GFRA1, MYOF, ELF4, PCDH19, NSG1, MT1E, PCYT1B, PLAU, MYORG, MAB21L1, MVP, SSUH2, ARHGEF4, DIDO1, CD70, OTP, ZFP36, FOSL2, CNTN3, CCPG1, SOX9, RHOC, COL4A6, FLRT2, CELF4, PLXNA4, SUV39H2, ELN, SFPQ, PRC1, TGFBI, TSLIG3C, NPAS3, RGS5, LAMP5, WDR20, BMP5, PDGFB, CAVIN1, PAX2, AHNAK, ZEB1, C15orf40, UACA

Column: pone.0059685.s001.doc-1-Gene
Genes (42): NPTN, FLRT2, NKX6-1, CLDN6, PAX2, NUMB, MGP, ZFHX3, COL4A6, LMX1B, LHX5, THBS1, CNTN3, SHOX2, TNC, LHX1, TRIM22, PHOX2B, ONECUT2, SOX9, OTP, TSHZ3, CXCL12, ITGA7, PRRX1, CTNNA3, EPHA7, TGFBI, DLX5, CD47, NRXN1, EGR1, NCAN, PCDH19, ZEB1, FBLN5, ELF4, NFAT5, SLC1A3, FOSL2, MMRN1, F11R
